Gene lists read by software from the paper's tables and supplementary files (Rummagene). Names were converted to human gene symbols, whatever the organism studied; row order is not kept.

Genes (7): CCL2 IL17A CXCL1 IL1B GAPDH IL6 CXCL2
Column: BMRI2014-406453.nxml--Product
Caption: was used for quantitative real-time PCR. Primers used in this study were described in **Table 1**  Primers and PCR conditions used in this studyForwardGAPDHCCL2CXCL1CXCL2IL-17ATNF-αIL-6IL-1βIFN-γ

Paper: PMC4054874
